Source: Rummagene, which extracts columns of genes from supplementary tables. Genes are given as human symbols even where the study used another organism, and not in the table's order.

Genes (8): MSTO1, HBB, TERT, LIG1, IRAK1, ADH4, GHR, ASPG
Column: v1.xml-TABLE_1-Gene; v1.xml-TABLE_5-Gene

Genes (9): LIG1, AFP, MSTO1, GHR, ASPG, IRAK1, HBB, ADH4, TERT
Column: v1.xml-TABLE_2-Genes

Paper: PMC13572204
